Paper: PMC8015053
Source: Rummagene, which extracts columns of genes from supplementary tables. Genes are given as human symbols even where the study used another organism, and not in the table's order.

Column: 12891_2021_Article_4182.nxml--Gene_Name
Caption: mRNA expression in each tumor and was normalized to the housekeeping gene HPRT (Table **1**)  Primers used in qRT-PCRa analysis to assess osteoclast and osteoblast functionHPRTTRAPCathepsin KRANKLMMP9OPG
Genes (5): HPRT1 MMP9 TNFRSF11B TNFSF11 TRAP
